Paper: PMC8273720
Source: Rummagene, which extracts columns of genes from supplementary tables. Genes are given as human symbols even where the study used another organism, and not in the table's order.

Column: v1.xml-Table_2-Gene
Genes (29): ADNP2, APOL6, ASB16, BMP8A, BZW1, C19orf53, CYP2D7, HNRNPF, IFIH1, IRF5, ISG15, KIF20B, LLGL2, MOK, MS4A14, MTMR9, NME2, NUCLEOLIN, PNPLA2, PPIP5K1, PTDSS2, RHOT2, RNF213, STRC, TMEM8B, TMUB2, UBTF, WDR46, WDR82
